Paper: PMC10264619
Source: Rummagene, which extracts columns of genes from supplementary tables. Genes are given as human symbols even where the study used another organism, and not in the table's order.

Column: Table2.XLSX-Table_S1-Consensus_Gene
Caption: Click here for additional data file
Genes (108): TET2, AZGP1, MON1A, EIF4E3, ARHGAP45, KLHL1, GIGYF2, TRPC3, DAP, ATP8B4, CYRIA, TCL1A, TRIM58, BAX, MAD2L1, AHI1, CXCR4, BCL2L11, DDX60L, CENPU, TP53, CDK5RAP1, KRABD3, TESC, PMF1, UGCG, CTBP2, SPDL1, SYNGR1, KITLG, HOXA9, MYB, FANCL, KIT, HMGA1, CHEK2, PRDM16, CSK, GRPEL1, SLC25A5, NFKB1, TRPT1, KANK1, TSPAN9, QKI, ZBTB20, SESN3, TM6SF2, CCDC102A, MUC22, CCND2, JARID2, PARP1, ANAPC5, LTBR, CEBPB, HEATR3, ACVR1B, MAGEH1, SETBP1, FLT3, CTSK, SMC2, UQCRC1, TP53INP1, SYT4, JMJD1C, NR6A1, ARHGAP25, RBPMS, LY75, TERT, PMAIP1, SLC25A37, CLIP1, CEBPA, STMP1, PIK3CB, LAMP2, BEND7, SGMS1, TSC1, ZBED4, PARP11, FBXL20, MBD5, CENPN, KSR2, NFIX, BCL2, EIF2S2, MACROH2A1, GOLGA8H, ARID1B, HABP4, MECOM, NREP, SPRED2, CDKN1C, TSC22D2, HLA-A, ARL17B, SNTA1, STXBP4, IKZF1, ITPR2, MAD1L1, TAL1

Column: Table2.XLSX-Table_S3-Gene
Caption: Click here for additional data file
Genes (27): APOLD1, TAF8, CXCR4, HOXA9, KANK1, STMP1, CENPN, SENP7, FLT3LG, ZNF462, FAM117A, C11orf65, EIF4E3, KRABD3, KCNQ1, PSMD13, STXBP4, CFAP184, MAD1L1, LTBR, PRDM16, NSMAF, RBPMS, CD164, TP53, TERT, ADGRG5
